Paper: PMC4260321
Source: Rummagene, which extracts columns of genes from supplementary tables. Genes are given as human symbols even where the study used another organism, and not in the table's order.

Column: v1.xml-Table_2-Location
Genes (9): IL33 SLC22A5 IL13 GSDMA GSDMB IL18R1 IL2RB RORA SMAD3

Column: v1.xml-Table_3-Gene
Genes (13): IL33 SLC22A5 STAT6 IL18R1 IL2RB HLA-DRB1 HLA-DQB1 IL13 RORA GSDMA GSDMB FCER1A SMAD3
